Paper: PMC8010581
Gene lists read by software from the paper's tables and supplementary files (Rummagene). Names were converted to human gene symbols, whatever the organism studied; row order is not kept.

Column: mmc1.docx-0-Genes
Caption: Multimedia component 1
Genes (5): GAPDH, IL6, MRC1, CCR7, IL10
